Paper: PMC9794136
Source: Rummagene, which extracts columns of genes from supplementary tables. Genes are given as human symbols even where the study used another organism, and not in the table's order.

Column: str-54-208-s002.xlsx-S3_eQTL_blood-Unnamed_1
Genes (329): ALDH3A2 CD46 GRIN3A ZNF273 ELF3 CASP7 SLC25A12 HDAC3 GATM ZBTB41 GRK2 CA4 PFDN2 HAT1 CYB5A SPAG7 ACY1 ABAT GRIK1 DENND2D KLF6 RALBP1 PDLIM1 HDAC9 CHEK1 CACNA1I RET TSPO SBNO1 CBX1 TLR9 CACNB1 LDHA IRS1 HDAC7 AKT3 CA6 PRR7 PTP4A3 GGT1 GALE VEGFA PRKRA CHUK CHMP6 SLC2A1 ZNF317 PIAS1 LPAR2 P2RY12 MAP7 DIABLO GTF2F2 RAB5A PWP1 HDAC4 SPARC IDH3B NR1I2 TRIM13 B2M SCN4B DHFR CYP3A5 CDK8 TXNDC9 SMC1A BMPR1A SCN11A VDR ZNF524 HRAS PTP4A1 CD44 LRSAM1 ENO2 LMNB2 KCNQ4 CACNA1C MAOA CA1 SCN3A JAK2 IGF1R CCND1 CACNA1E MAX EIF4A2 ATP5PD MECOM EPN2 BAX EXT1 SCP2 QPCT SFN TGFBR2 CA13 CACNA2D3 IRF1 MAOB F2RL1 GYG1 TMEM131L COBL COQ3 PGD OGDH WASHC5 POLR3D CDC123 UBE2K CHAF1B NRP1 RTN2 HDAC2 AR NR3C1 CACNA1D OAS1 MDH1 PPARA CACNG6 CA14 PSMA8 HRH1 HLA-DRB1 KIF11 SLC29A1 ADGRF3 NUDT5 BRD8 EFNB2 CANX TG GRIN3B NKIRAS1 NRAS P2RX4 CACNA1A E2F6 ERH USP32 FEN1 ZNF418 CYP2D6 CCNB1 GMDS PHF19 CA2 NEK9 ADORA2A ZNF350 SLC25A46 CA8 SFMBT1 PHACTR1 CHCHD7 ADORA1 UGP2 ICAM1 LGALS1 KCNQ5 DPH2 CYP2C8 PTPA RBMS1 GRIK3 TRAF5 CNNM2 NEK7 NME1 CXCL2 ITPKA ZNF599 NFE2L2 ATP5F1C NAT10 HSPA1L FTCD RAVER1 CACNB3 HBP1 DPYSL2 SLC39A6 TP53RK IMPA1 IL2RB SV2A ARG2 SRSF2 ZNF180 FZD8 ZNF175 SGK3 PPP3CC STK17A CACNA2D4 SCN2B SCN5A KCNQ1 CASK LTA PLK2 NR1I3 SCN4A ALDH5A1 CAV1 GOT2 ADSS2 CCP110 TNFRSF1B DTX2 ECH1 GLUD1 GRIN2D GNB5 CDK2 ADRB1 MTOR ACADSB PDK2 EPHX1 CACNA2D2 HSF5 CBS LMNA ABCC2 CA3 AURKB PRDX5 LEF1 UMODL1 ZNF174 POLD4 RAI14 FOS MEN1 CFD SLC25A24 LIPH MTHFR SOCS5 HTR3A HTATSF1 GK HIBADH CDKN1C SCN8A ASPH TNF CACNB2 LDHB ZNF195 PLXNA1 XRCC6 SCN1B FBXL20 ARHGAP35 IFIT5 INSR HSP90AB1 SCN9A HERC6 RASSF1 PRL PTMS BCCIP F10 HEXB DOK4 PHTF2 PRRC2A CA5B SMAD4 HSPA1A DLAT KYNU H2BC5 ARHGAP9 MFHAS1 HDAC10 GSK3A HDAC11 AFF4 EDEM1 NCF2 HLA-A MBNL1 CRK GRB10 JAK1 SLC25A6 STUB1 PPARG ADRA2A ORMDL3 CA11 RBBP6 SLC22A1 ZNF296 ADSL ARPC1A ABCG2 ZNF671 SMARCA4 PARP10 CD2BP2 HSD17B8 MYL6B ZNF551 SMARCB1 IGFBP7 COP1 HLA-B AMPD2 CCNA1 ALDH1B1 KCNH2 CACNB4 GPR160 ABCB1 GABBR1 CDK6 GNG5 GSK3B PPARD GRIK4 BAG6

Column: str-54-208-s002.xlsx-S4_eQTL_vascular-Unnamed_1
Genes (226): TRPM3 GSK3B ECH1 SNCA SGK3 LBR ABCG2 PDLIM1 KCNQ3 UMODL1 MTOR CHAF1B ERBB4 MECOM NEK9 ENO2 GABRB1 JAK1 ABAT CACNA2D3 SMARCA4 GATM LPAR2 SFN IGF1R FBXL20 GPR160 DPYSL2 ZBTB41 MAP7 CHRNA7 SOCS5 HSP90AB1 MMP7 ZNF175 PHF19 BHMT LRSAM1 UBE2K ADORA1 PRR7 FTCD QPCT CYP19A1 GABRP ZNF350 RBP1 CYP2D6 GABRA2 XRCC6 PLXNA1 SLC9A1 GMDS HRAS SLC25A46 CCP110 GRIN2A IGFBP7 GYG1 TGFBR2 LEF1 SBNO1 SLC6A1 RAB31 ADSL GLUD1 ZNF174 HDAC10 NAT10 UGP2 B4GALT1 PRDX5 SMAD4 F10 CBX1 GRIA4 SCN4A NMNAT2 HIBADH GOT2 GTF2F2 GNB5 PDK2 LDHA EDEM1 EPHA3 ARG2 GRIN2D CBS P2RY12 PPP3CC QRSL1 F2RL1 SFMBT1 ZNF180 MDH1 IFIT5 MBNL1 COBL JAK2 CHEK1 ARHGAP9 CANX DTX2 CAV1 ZNF273 SLC25A24 INSR CNNM2 PGD SLC29A1 VDR ALDH1B1 CACNA2D1 HBP1 PARP10 SMARCB1 NUDT5 NFE2L2 SCN2A DRD1 GRIA2 ACADSB QRFPR TRIM13 SCN4B NEK7 PWP1 ABCC2 P2RX4 NRP1 CRK MTHFR GNG5 PTMS CACNB3 DLG5 SLC22A1 CYP2C8 DHFR DRD2 CACNA1S SCN3A AQP4 CDK6 CASP7 EIF4A2 FABP4 CA9 CXCL2 CYP3A5 GGT1 DOK4 IMPA1 GRB10 SCN9A ZNF418 SLC25A12 TG RET RALBP1 CACNB2 ARPC1A HDAC4 EPN2 STUB1 CD44 RBBP6 CA12 SV2A RAI14 PPARA CACNG4 SPAG7 KCNH2 SACM1L CHMP6 GRIK2 GABRB3 CACNA1B CYP1A1 NCF2 STK17A TSPO SCN1B GJA1 CD46 CACNA1C GRIN3B BMPR1A NME1 ATP5F1C PPARG NKIRAS1 ADRA2A HDAC7 KCNQ4 CCNA1 NPC1 TNFRSF1B CYB5A NR3C1 ORMDL3 ADRA1A POLR3D PIAS1 KCNQ5 GSTA1 HTR2A GABRR1 CDK8 ZNF195 SPARC RTN2 CDC123 EGFR HERC6 HDAC9 ADORA2A SCN10A PHACTR1 CACNA1G PSPH ALDH3A2 ASPH OAS1

Column: str-54-208-s002.xlsx-S5_pQTL-Unnamed_1
Genes (180): IRF1 FLT4 CA2 SELP ENO2 HAT1 POSTN CFHR1 MMP10 CA5A IL18 CHEK1 IGF1R BGLAP ITPKA GRK2 PRSS2 TNC SHBG HP MMP7 TNF CA8 LTF NTF3 MSLN CTSD UGT1A8 AHSG SORT1 LGALS1 TRH APOC1 PRL VEGFA IRS1 CA3 CCL8 CD163 VEGFD KLK5 CPB2 MMP3 QPCT IL16 ICAM1 MMP1 SV2A APOA4 AURKB APOE UMODL1 CSF1 GSN LPA SFN LTA ASPH PON1 EGFR ANGPTL3 DHH CD5L UMOD UGP2 CYB5A CRP DIABLO CHI3L1 GJA1 ZNF175 CFHR4 MDH1 SFRP4 OAS1 CRK HPX ECH1 ERBB2 THBS1 EHMT2 IGFBP3 PLAUR LGALS3 NRP1 CLU IL2RA FCN3 GC NR3C1 NME1 CBS CACNA2D3 SMAD4 FEN1 LDHB SERPINA1 TG CD40 FABP4 SERPINA3 CCL13 F7 CST3 TF IL6R TGFBR2 FBLN1 IGFBP7 PTX3 CA10 PPARA HSP90AB1 DHFR APOH IL2RB CXCL5 TTR IL6ST CLEC3B CANX TNFRSF1B ZNF180 GSTA1 CCL22 SERPINF1 CA6 CCL5 KYNU SERPINE1 PTH CYP3A4 APOC3 RET ZNF174 MST1 UGT1A6 ELK1 INSR PDK2 CA4 TNFSF13B AGT CRABP1 ITLN1 ADIPOQ PSAT1 AXL CCL18 SERPINA12 PPT1 CA1 IL33R THBD HSPA1L TNFRSF11B BMPR1A MET APOB RARRES2 ADSS2 CCL24 CA9 HNF4A CCNB1 CD44 PLXNA1 ERH PRSS8 ANGPT2 SCN2B CCL23 VEGFC ACE NCF2 NMT1 JAK2 RBBP6 GRIA4 ANG
